Paper: PMC10787895
Gene lists read by software from the paper's tables and supplementary files (Rummagene). Names were converted to human gene symbols, whatever the organism studied; row order is not kept.

Column: 11926_2023_Article_1125.nxml-Table_1-Gene_with_known_RA_risk_variant
Genes (15): CD40, CDK6, DDX6, EOMES, ETS1, ETV7, GATA3, IRF5, IRF8, PADI4, PRDM1, RCAN1, STAT4, TYK2, UBE2L3
